Paper: PMC3757050
Source: Rummagene, which extracts columns of genes from supplementary tables. Genes are given as human symbols even where the study used another organism, and not in the table's order.

Column: pgen.1003622.s013.xlsx-Sheet1-Unnamed_4
Caption: SNP, green for CpG SNP ASM sites, gray for non ASM sites. See also **Table S4**  Loci with ASM CpGs (>2) near CTCF sites: cross-tabulated to GWAS peaks. This table is from our analysis of the original whole genome bis-seq data of Lister et al. (2009) Human DNA methylomes at base resolution show widespread epigenomic differences( Nature 462: 315–322), as interpreted for ASM by Chen et al. (2011, A comparative analysis of DNA methylation across human embryonic stem cell lines. Genome Biol 12: R62.).(XLSX)  Click here for additional data file
Genes (93): NXN, BBOX1, TREML4, SHANK3, NRXN3, PDLIM1, PRKN, CROCC, PTDSS1, STK39, PTPRM, PRSS55, B3GLCT, CCR6, UNC5B, MAN1A1, GALNT17, SFT2D3, WIPF3, PRKAG2, NTM, NUP153, ING2, RNF8, CTSB, ZDHHC11, LGALS8, TMEM171, SYTL1, FGFR2, HYDIN, DIP2A, PRIM2, CLCA1, PMF1, VKORC1L1, MAP2K3, DNAJB6, UBASH3A, AK3, WHRN, BCAT1, TMEM229B, RPA1, KCNJ12, FRG1, EIF3H, C13orf42, NMUR2, OR8U8, RUNX3, CSMD1, FYB2, HDAC4, HTRA1, HSPB8, GNA12, EIPR1, ADAMTS17, DOK6, PTPRD, CNDP1, ADCY2, AGXT, STX16, PTPRN2, ABR, GGT1, ARMC12, CARTPT, ZBTB40, PKD1L2, SNTB2, CELA3B, GALNT12, SYT15, DHX32, MAL, SHCBP1L, SIX3, DACT2, QTGAL, NDUFB9, TRIM2, AKR1E2, GALNT10, NKTR, SYNPO, ERC2, CTBP2, DCLK1, LIN52, MYT1L
